Paper: PMC3449282
Source: Rummagene, which extracts columns of genes from supplementary tables. Genes are given as human symbols even where the study used another organism, and not in the table's order.

Column: v1.xml-Table_1-Gene
Genes (36): ABCB1, ADM, ANGPT2, BNIP3, CTSD, CXCL12, EDN1, ENO1, EPO, GPI, HK1, ID2, IGF2, KITLG, L1CAM, LDHA, LOX, MET, MMP14, PDGFB, PDK1, PGF, PGK1, PKM, PLAUR, POU5F1, PTGS2, SLC16A3, SLC2A1, SLC9A1, SNAI1, SNAI2, TCF3, TERT, TGFA, TWIST1
